Gene lists read by software from the paper's tables and supplementary files (Rummagene). Names were converted to human gene symbols, whatever the organism studied; row order is not kept.

Genes (23): APOBEC3F, BST2, FOXP2, GADD45A, GBP5, GMPR, HERC5, IFI16, ISG20, MAVS, MX1, NBN, NT5C3A, RB1, RHO, RSAD2, SAMHD1, SERINC3, SHH, SMC6, TREX1, TRIM5, ZC3HAV1
Column: JCB_202212084_TableS2.xlsx-Testing_dataset-Gene_name
Caption: 19 primate species, FREEDA found 18 orthologs with 98% coding sequence coverage (median values; **Table S2**)  shows FREEDA results analyzing test datasets comprising 23 primate proteins  Click here for additional data file

Genes (15): CEP85L, DES, DNAJC30, FRY, GRHPR, IL17B, KCNJ15, MPZL3, NIPAL1, PDGFRA, PPP1R3A, SLC22A2, UFM1, WDR82, ZBTB26
Column: JCB_202212084_TableS1.xlsx-Genomic_location-Unnamed_1; JCB_202212084_TableS1.xlsx-Sequence_identity-Unnamed_1
Caption: codons explains the vast majority of sequence differences when indels are not excluded (see **Table S1**)  shows testing FREEDA accuracy in detecting orthologs  Click here for additional data file

Genes (19): ASF1A, BUD23, CNGA1, CSNK1A1, CSNK1A1L, DNPEP, FREM2, GSX2, IGF2R, KCNJ6, MPZL2, NUS1, RXFP2, SLAIN2, SLC22A1, SMIM30, TWF2, ZBTB6, ZCCHC7
Column: JCB_202212084_TableS1.xlsx-Genomic_location-Unnamed_3
Caption: codons explains the vast majority of sequence differences when indels are not excluded (see **Table S1**)  shows testing FREEDA accuracy in detecting orthologs  Click here for additional data file

Genes (19): BRCA2, ERG, FOXP2, GLYCTK, JAML, KIT, MAP3K4, NFXL1, NUS1, PCYOX1L, PLN, POSTN, RABGAP1, SLC10A4, SLC22A3, SPEG, VPS37D, ZAR1L, ZBTB5
Column: JCB_202212084_TableS1.xlsx-Genomic_location-Unnamed_4
Caption: codons explains the vast majority of sequence differences when indels are not excluded (see **Table S1**)  shows testing FREEDA accuracy in detecting orthologs  Click here for additional data file

Genes (87): AHCTF1, ANAPC10, ANAPC11, ANAPC13, ANAPC15, ANAPC16, ANAPC5, APC2, AURKA, AURKB, AURKC, BOD1, BUB1, BUB1B, BUB3, CDC16, CDC20, CDC23, CDC26, CDC27, CDCA8, CDH1, CENPA, CENPB, CENPC, CENPE, CENPF, CENPH, CENPI, CENPK, CENPL, CENPM, CENPN, CENPO, CENPP, CENPQ, CENPS, CENPT, CENPU, CENPW, CENPX, CKAP5, CLASP1, CLASP2, CLIP1, DSN1, HASPIN, HJURP, INCENP, ITGB3BP, KIF18A, KIF2A, KIF2B, KIF2C, KNL1, KNSTRN, KNTC1, MEIKIN, MIS12, MIS18BP1, NDC80, NDE1, NDEL1, NSL1, NUF2, NUP107, NUP133, NUP160, NUP37, NUP43, NUP85, NUP98, OIP5, PAFAH1B1, PLK1, PMF1, SEC13, SGO1, SKA1, SKA2, SKA3, SPC24, SPC25, TRIP13, ZW10, ZWILCH, ZWINT
Column: JCB_202212084_TableS4.xlsx-Mouse_as_reference-Protein_name
Caption: 19 Murinae species, FREEDA found 16 orthologs with 94% coding sequence coverage (median values; **Table S4**)  shows FREEDA results analyzing 104 centromeric proteins in rodents  Click here for additional data file

Genes (88): AHCTF1, ANAPC10, ANAPC11, ANAPC13, ANAPC15, ANAPC16, ANAPC5, APC2, AURKA, AURKB, AURKC, BOD1, BUB1, BUB1B, BUB3, CDC16, CDC20, CDC23, CDC26, CDC27, CDCA8, CDH1, CENPA, CENPB, CENPC, CENPE, CENPF, CENPH, CENPI, CENPK, CENPL, CENPM, CENPN, CENPO, CENPP, CENPQ, CENPS, CENPT, CENPU, CENPW, CENPX, CKAP5, CLASP1, CLASP2, CLIP1, DSN1, HASPIN, HJURP, INCENP, ITGB3BP, KIF18A, KIF2A, KIF2B, KIF2C, KNL1, KNSTRN, KNTC1, MEIKIN, MIS12, MIS18BP1, NDC80, NDE1, NDEL1, NSL1, NUF2, NUP107, NUP133, NUP160, NUP37, NUP43, NUP85, NUP98, OIP5, PAFAH1B1, PLK1, PMF1, SEC13, SGO1, SGO2, SKA1, SKA2, SKA3, SPC24, SPC25, TRIP13, ZW10, ZWILCH, ZWINT
Column: JCB_202212084_TableS4.xlsx-Rat_as_reference-Protein_name

Paper: PMC10292211
